Paper: PMC10942520
Gene lists read by software from the paper's tables and supplementary files (Rummagene). Names were converted to human gene symbols, whatever the organism studied; row order is not kept.

Column: nihpp-2024.03.07.24303870v1.nxml-Table_2-Nearest_gene_s
Genes (15): PAM, SDK1, ZNF682, JMJD1C, ATP8A2, AHCYL1, MROH7, ZNF521, EFNA5, ALCAM, ZNF385D, PAK5, KCNJ3, WWOX, CRBN

Column: media-2.xlsx-ST3-Unnamed_12
Genes (1862): UBIAD1, RBM23, DAZL, FNDC1, ZZEF1, TMEM87B, APOH, TNKS, SERPINA1, RASIP1, GPBP1, AURKAIP1, PROM1, SPTBN1, HDAC9, OR4C16, DYNC1LI2, PAQR5, CORO7-PAM16, TFAP2A, CHSY1, TPM2, GSDME, ADK, FAM13B, KIF15, FOSL2, PDLIM5, GPR137B, OR4X1, CDC123, GATAD2A, NRG4, SLC29A1, RGS6, MALRD1, TFR2, ADAMTSL3, CAP2, CCN4, VASN, FRMD4A, EPB41L2, CDC16, TET2, WASHC2C, SGMS1, PFN2, ARHGAP15, LRRC69, DNM3, FBXL7, P3H4, SUCLA2, MLXIP, ZNF652, SLC30A10, TRAF3, MAST4, ZNF521, STARD6, ACTBL2, CACNB2, KIAA1755, CD164L2, GEMIN4, CDH4, YES1, TNN, TMEM255B, MMP14, ANK2, SLCO6A1, QSOX1, DDX19B, FOXD1, INSM2, PALM2AKAP2, ANKS3, ITGB5, TANC2, SHARPIN, CUX2, BAG3, NBEAL1, VPS54, SIRAL2, CENPP, SOX5, CELA2A, GRM4, RUVBL1, CA9, DUSP2, SLC26A7, PCCB, PFKFB2, SCUBE1, NOC3L, ERBB4, C12orf76, PTPRN2, DNAI4, IGFBP5, FBLN5, COLEC11, RARRES1, MITF, CDC14A, DNMT3B, RNF126, SPON1, PADI2, POU2F1, TRIM48, OTP, ERAL1, MYEOV, ANKUB1, ELN, IGF1R, TOX, KLHL27, MGA, SPSB1, NAGLU, POC1A, CCDC33, NFU1, LRP4, LMNA, BMP6, COL4A2, ZDHHC18, AKAP13, PPM1A, EIF4A1, SLF2, NAA60, TYMS, RAB10, STAT3, CCND2, ZBTB17, LCA5L, SULT6B1, FHDC1, PLA2G12B, CRISPLD2, SLC7A2, PRXL2A, RIN3, CPSF3, XPR1, AP3D1, ECD, LIN54, TENM4, CLPB, SENP8, MYO1C, RABGAP1, FHL2, BCL2L11, SND1, CLIP2, ZFPM2, AGT, RSPO3, WWP2, SOCS5, FBN1, VCL, LRRC49, ARHGAP20, FBXO38, ARL14EP, OPRM1, JMJD7-PLA2G4B, MC4R, MAP3K20, MVK, PLEC, ZFP36L2, THBS2, XKR6, GTF2I, SHB, AVPR1A, MDFIC2, SLC9A9, TSHZ1, GOSR2, MAPK1, LATS2, FAM117A, MAPK4, MAP2, DNAJC12, DLG1, USP34, KLHL29, PPP4R3B, VPS4A, C14orf93, COPE, PTPRJ, HTR4, APOLD1, FRYL, EDNRA, ABCB11, ACTA2, CTNNA3, ALDH2, RNASEH2B, ANAPC4, NUP93, TGFBR2, SYDE1, RAB3D, KLF7, GTPBP10, GARRE1, MLLT10, GPATCH8, ADAMTS8, CPA3, ARHGEF25, BRD1, NTN4, CCDC197, MCC, PIGL, GJA1, RGS19, TASOR, TMEM165, ADGRV1, BSN, WASF2, PDE4D, KDM4B, SIAH2, TBXAS1, LRRC10B, IQCH, COL27A1, GUCY1A1, CSK, MAK16, LRRC55, HAS3, SYNPO2L, EXOC3L2, CITED2, COBLL1, GABBR1, HSD17B4, POM121C, ANO1, PRKCE, C20orf203, RAPGEF3, ALDH8A1, TFAP2D, SPTBN4, ST3GAL4, CEP83, SLC7A6OS, STK38L, TM6SF1, PBX3, NAA16, SARNP, DNAJC13, PCM1, GPR135, TSBP1, MLIP, B9D2, RELB, HIC1, SORCS3, MBTPS1, IGF2BP2, MARK3, BTBD3, FAM174B, TNFRSF11A, UPF3A, SPATS2L, WT1, ZNF688, TACC3, TRIM66, FUBP1, GFRAL, ARHGAP24, ZFTA, TNS2, MAP2K2, ACYP2, ATXN1L, CEP120, AQP1, KPNA4, STAC, CHRM2, PLEKHG1, HDAC7, PCDH17, CWC27, LRIG1, GSE1, CTSZ, PPT2, DLGAP2, RBM26, ADCY3, KAT2B, EPAS1, ARHGAP29, FBN2, CEP164, RNF144B, KIF2A, ACAD10, PHC2, SP6, CCDC97, PBX4, DACH1, PIK3C2B, OR51E1, ZNF385B, RGS17, EHBP1L1, PHACTR1, SZT2, PIBF1, SPIB, KLHL38, PSORS1C1, RILPL1, DUSP16, DTD1, MTCH2, NT5C1B, AEBP2, TRHR, STXBP5, MIIP, ASB13, HOXA13, C9orf43, MSRA, SERPINE2, HORMAD1, PDE5A, ST7L, FGFR2, FBXO33, IGFBP3, NPAS2, DNAAF10, CCDC68, VMP1, CAND1, POLN, TAF4, PAWR, SH3BGR, SUPT16H, MAU2, JAG1, PPTC7, PDE8A, TRAF7, IRF8, CCDC34, NR3C2, AIG1, RCC1, ANO5, CHMP1A, DNAAF8, BTRC, CMC2, FUT2, TET1, CASQ2, MAPKAP1, TNFSF12-TNFSF13, HLCS, RALGAPA1, ZZZ3, ANGPT1, ACOX1, RGS7BP, KLF14, MYH7, CCDC188, ADAP2, C1orf21, SLC39A8, KIAA0753, AAMDC, WASF3, MLLT6, SCAI, FAT3, CLSTN2, PDE10A, THADA, TMEM108, CDK5RAP1, IRS2, PAX2, HIBCH, PDGFC, KANK3, PSMC3, SCN5A, MIER3, PDP2, PKN2, NADK, BHLHE22, ZNF462, HBS1L, CKB, CPEB4, MEX3B, TRAFD1, REEP1, ATP2B1, ZNF423, FOXD2, CCDC77, HHIPL1, RXFP2, NUCB2, NDRG1, MIX23, CLDN23, TBX18, MAPKBP1, RTN4RL2, GADD45A, PLCD3, NIBAN2, CCDC30, BCL7C, DOT1L, FBF1, ZNF467, BUD13, TBX5, CCNT1, NCAN, C1GALT1, PLEKHM2, MYNN, CNEP1R1, SNX2, CYP20A1, RPL27A, FNDC3B, TGIF1, FGF9, PPP6C, LRRFIP1, SYMPK, CCM2, BNIP3L, GDF10, GLI2, AGMO, BEAN1, ZNF443, MED21, TGFBR3, MECOM, ADAMTS7, SGCD, BTN2A1, GIPR, ZBTB34, SLC22A3, ADCY5, CEP97, HOXA3, ENG, PDE3A, FGF21, COPB1, SRFBP1, PGR, FCSK, BAHCC1, SLC2A2, PDE11A, SLC8A1, ARVCF, MKLN1, ZAP70, OR5B12, TCEA2, CYP46A1, SYT10, EPB41, SORBS1, DHX57, NEDD4L, SPINK7, ERG, ORC4, RYK, ANAPC5, SNX6, MRPL35, MAD1L1, KRTAP5-6, OCIAD1, L2HGDH, TRAF3IP3, XRCC6, LOXL1, HAS2, AQP11, GTF3C1, STX1B, MTNR1B, ADGRL4, ANKRD13A, ACTN4, NUDT7, MYH6, MXD4, PLPP3, PTCD3, ATP1A1, NCAM1, HSF2BP, SETBP1, WDR90, C6orf15, FGF6, QPCTL, PKD1, PTP4A3, DDI2, IRX1, ABCC9, LZIC, CNTNAP5, SLC27A6, GSN, ZFHX3, SLC39A10, RERE, ZBTB38, NRG1, MXRA8, SMOC2, TTC33, ARHGAP31, PRDM16, AMH, ATP1B1, SOX6, SNX11, RRAS, CLDN25, BLOC1S5, DGKH, ADH1B, SENP2, PCNX3, CLN8, CANX, MAML1, TPD52L2, TCF7L1, MET, HHEX, PTPMT1, ADORA1, CPS1, PRKAG3, PIAS1, PCDH7, PIK3C2G, C3orf38, RHOC, COL9A2, DBH, PLVAP, PPP1R1C, HIPK2, TMBIM6, KDM2B, THSD7A, FAT1, INPP5A, CPB1, WDR55, CACNA1C, NRXN1, YWHAQ, MED13L, ADRA1A, TMEM44, SPRY2, TBX20, STX4, BCAS3, IKBIP, GTF2IRD1, MAP1A, TRIP12, ZNF831, NAA25, TERT, UMODL1, MTF2, RBM47, ATP5PO, LAMA1, MCPH1, CCT6A, BCKDHB, SPECC1, STAT1, CABCOCO1, HLA-B, STARD13, PLCXD2, C12orf71, NCALD, ASB15, NAA38, DAGLA, POC5, ZMAT2, SNX10, HHIP, FAM167A, MSH6, GIMAP7, PGPEP1, EEFSEC, C4orf51, SLCO4C1, GCAT, TCF4, STAB1, CDH17, TTLL6, GDF2, PEX3, ABCC10, RALGPS2, NMT1, FN1, UBE3C, MANBA, OASL, PNPT1, HOXD3, GAPVD1, SMOC1, SERPINE1, FOXJ3, KALRN, SLC4A4, INPP5B, GNAO1, SLC25A47, PAX6, COG2, FAM91A1, BNC1, ADRA2B, FOXK1, ELAVL3, ATP8B4, KLF9, GRIN2B, SRRM1, FZD8, HGFAC, PPP3CB, EIF2AK4, SETD6, GLIS3, NFIB, ERAP2, HRCT1, CRADD, NFAT5, FRMD3, KANK2, RAB11FIP5, ZKSCAN1, SLC39A14, PDGFRA, TMEM270, PGBD2, MYBPC3, USP36, PCDH10, PSMD9, ADRA1D, PDE1A, EPC2, ZBTB20, EVX1, CDIP1, INSR, TNS3, BANK1, ACE, IP6K2, COL18A1, ZBTB46, SUFU, SLC30A5, TMPRSS6, IFIT3, LRRC37A, LTBP3, DNAJA3, MAEA, CRK, OSBPL9, PLCB3, TWIST1, DPYSL2, ATP6V1G3, CFAP58, RAP1A, SGIP1, REN, WDR1, TENT5C, SPMIP6, SHOX2, AMOTL2, CNTN3, CTAGE1, TKT, MRAS, DOCK4, AGPAT4, DAD1, AHRR, TNFRSF17, INPP5F, STRN3, CEMIP, GRIP1, PHIP, CSNK1G3, DDR1, PIP4K2A, MZT1, ERP29, KIF26A, ZC2HC1C, PIP5K1B, RHCG, CKAP5, MYO1E, ARHGAP25, CYB5B, TBX3, SMAD6, TCF7L2, RSRC1, HIP1, SKAP2, CREB5, PCDHA3, SCMH1, FAF1, DCBLD1, MTAP, FOXO6, WNT2B, NRCAM, ALG8, TTC16, LXN, ITIH4, NIPSNAP2, MAN2A2, TRIB2, UBE2L3, SLFNL1, CEP78, CARF, RNF43, TNFRSF6B, YDJC, UBASH3B, EGFL7, KMT5A, CARMIL1, NDUFA2, SLC24A3, TRMT10C, ALKAL1, PHC1, PALLD, BLK, COG5, EXD1, NEK9, REXO1, HRH4, SLMAP, BCAR3, KDM4C, WNT4, CARTPT, TRIM36, TOP3A, CYTH1, ZNF3, FGD5, ARID1B, TCHP, PROCR, CDKAL1, PHF19, ZBTB41, SLC2A4, SLC5A10, GPR19, SIPA1, PAPPA, LIMA1, UBE2D3, NCOR2, TBC1D22B, PLEKHA1, MAP2K5, CFAP251, HLA-DQB1, AHDC1, SORBS3, PINX1, LIMK1, ZNF516, AGBL2, APOB, RAMP2, DVL1, GRIK4, SLC25A26, SLC7A1, WNT3A, KIAA0040, LRRC38, AKT2, UBE4A, SIPA1L2, GPATCH2, APOA1, KANSL1, CDKL1, SBNO1, C12orf75, RIT2, COL6A3, CDYL2, PHF13, UGT2B7, TCIRG1, SLC15A2, MORC3, ARMH3, PREX1, PRKG1, MAPT, PRKD1, FGF5, IRAK1BP1, RP1L1, CADPS, APOC1, TBX2, KCNQ5, GSTM1, CCKBR, LTBP1, SARDH, SH3PXD2A, YTHDF3, CASZ1, CCNT2, STN1, STK25, QSOX2, CHIC2, TDRD5, IGF1, CREB3L1, SPAAR, GPM6A, ASIC4, PMFBP1, EXD3, FNBP4, LDB1, DOCK6, CEP85L, DNAJC1, GTF2H4, CHLSN, MRPL4, SHH, CUBN, EML1, RNF207, ZC3HC1, LRP1, CDKN1A, ITGA9, BRPF3, POC1B, MBNL2, ZNF142, ZCCHC2, NFATC4, EFTUD2, PSMB7, ABL1, ZCCHC7, YY1, NMU, MEF2D, HAUS3, GATD1, FAM222B, CHD2, RDH10, ODAD2, UBAP1, SECISBP2L, DLST, MCL1, POGZ, GFM1, ZFYVE1, CFDP1, PLEKHH1, LRRC8C, LDLR, H1-7, USP35, TSNARE1, KLF2, MECR, PLCB1, PIP4K2B, G6PC2, PLCE1, GATA6, METRNL, PEPD, CTNNB1, MAT1A, LTBP2, FBRSL1, ITSN1, RAC1, IRAG1, TFCP2L1, PPHLN1, PLXDC2, CWF19L2, FOXP1, REEP3, P4HA2, DCST1, KLHL42, MAL2, CDCA7, PLIN2, FAM186B, JPH2, FAM78B, NPNT, UNC13D, COL4A1, PPIL1, DAB2, KIF1B, HSF2, C2CD3, RAPGEF5, HIGD1C, SLC12A9, ICOS, ANKRD34B, HERC4, IRX2, TDRD3, CLNS1A, ZNF33B, TSPAN14, GAB2, IGFBP7, RBPMS, PHF23, TUBB1, TMEM51, CDC25A, ATL1, GLYR1, DAG1, HOXC4, NOB1, MN1, RNF168, NOTCH3, KIAA1217, PBRM1, FER1L5, ZFP57, MXI1, CDH13, NPHS2, PRDM6, FTO, ARIH2, PHTF2, NHERF2, SLC22A5, CBX1, RBMS3, THSD7B, PKHD1, CEP68, SPEF2, NMRAL1, ZNF618, PHLDB2, ABO, HOXD1, MKRN2, JMY, ARHGAP12, GEM, BUB3, PSMA1, GPAT3, TTC28, DENND1B, POGLUT3, PRRX2, ZMYND19, IPMK, DAZAP1, ITGA1, MCM9, PPP4R2, CCDC6, ANK3, GATA4, CHTOP, EIF4G3, WDPCP, CCT2, SHROOM3, CDK14, KAZN, CD160, CCNE1, AKAP19, PRPH2, TMC3, SH3YL1, CLEC16A, ESRRG, BOD1L1, ODF2L, CTNND1, CDK17, ICMT, HNRNPR, KCNJ5, VAC14, ASTN2, AGPS, AKR1B10, DENND2A, CDK6, RBFOX1, PODXL, LRCH1, DRC2, ZNRF3, GDF5, TNXB, MFAP2, NSD3, C4A, COPRS, NEGR1, PSMG2, FES, DYNC1I2, SEMA7A, ARHGEF18, LCN10, PANO1, DYNLRB1, RBMS1, PPARG, RARRES2, DIO3, GPC6, STAM2, CDC42EP3, DEPTOR, SLC45A4, GPATCH1, GATA2, HECTD4, S100A4, MDM4, HSPA4, NME7, SNTG1, BEND7, SPRED2, ATXN2, ARK2C, ANKH, CNOT1, FAM13A, ATP2B4, PLK2, SIPA1L1, TMEM239, PTCD2, FER, SRRT, ATP12A, MUC22, N4BP2, DIP2B, IFT80, IP6K1, RRP1B, POP4, EIF4E, OSBPL7, RGMB, CPXM1, RSF1, GOPC, ERAP1, FOXF1, MERTK, SLC4A10, LMO1, SCAMP2, ACTN3, SLC22A1, LSP1, TAOK3, LOXL4, EIF4B, EDN1, EBF1, INS-IGF2, TBC1D1, FCN3, HTRA3, NDUFAF6, UBAP2, RPS6KB1, CELF2, PRSS48, SLC35F1, C1QTNF7, ZNF512B, EVA1C, FAM178B, GRM7, MICAL3, PPP3CA, INTS4, CLOCK, SPRY4, FERMT2, GPR20, ZNF100, ACTR2, VEGFA, GOLGA4, SLC4A1, UHRF1, RTEL1, TTC1, UBAP2L, PPP2R5E, SMAD3, SP140L, OLA1, FGR, TALDO1, FGGY, IKZF2, SSPN, ICA1L, DPEP1, LDAH, SMOX, UGGT1, NR4A1, SCAF1, RNF213, CLMP, STIM2, MYRFL, BDH2, MAP3K1, PLEKHA7, ZSCAN2, MAST3, PRIM1, MPHOSPH9, PRDM5, COL21A1, YLPM1, ZNF536, SAMD4A, ULK4, SCN2A, CCDC141, DGKB, SLC25A35, SYT13, VSIG2, EPN2, TMEM107, SFMBT1, CDON, BCAT1, ARHGAP26, TSHZ2, BRD3, NFKBIA, TMX2, NUDT3, MBNL1, ADCY9, SIK2, YPEL2, ZNF441, ZNF276, ENPEP, SLC35E2B, PRR14L, CRIP3, SLC10A6, PABPC4, KCNK17, SLC38A7, ARHGEF17, SLC7A8, DEF8, TARS1, COL4A4, AKNA, SLCO3A1, HSPA12A, SLC25A20, SYT1, ZNF208, NEK6, LMBR1, NUDC, OAS1, NFATC2, ZFHX4, EEPD1, SOX13, HNF1A, PNO1, PKP4, NHLRC2, PPM1E, OTUD6B, OGFRL1, IGF2, FAM53B, MMP23B, LAMA5, AXL, TCF20, NFIL3, LVRN, KDM5A, TEK, PIDD1, NEURL3, ADO, DMRTA1, HOXB7, OR4C46, KDM6B, CAV1, IQSEC3, KRTAP5-4, NUMB, ATP10A, TNS1, MEX3C, ZBTB7A, ZNF101, SREK1, FIGN, RNF130, RGL3, NEMP2, DHX40, PIK3R3, NNT, PRSS38, CELF1, ATP5MK, ZC3H4, ENPP2, CLEC19A, TNRC6A, BANP, NMNAT2, SERTAD2, PDILT, NEK10, PAX8, CIT, HIVEP2, XPO1, TNRC6B, KLF3, CD34, BIN1, EVL, FHL5, NFATC1, CDKN2C, PHACTR4, TRMT61A, ADGRL3, POLD3, DPT, FURIN, LAMC1, FLT3, B4GALT5, CYFIP1, EFEMP1, AMZ1, SEMA4A, SEM1, ADRB2, RRP15, CRTC3, NOS3, AK1, CLCN6, EPHX3, LOC105379561, RREB1, ZNF804A, LRBA, FGF8, PPP1R3B, OAF, BDNF, DNAH3, CERS5, VDR, AMPD3, ZFPM1, CHDH, IL20RB, NFE2L2, PRSS50, NAV1, TSPAN5, BFSP1, HM13, CRACR2B, HAUS6, TAFA2, JCAD, ACMSD, SIRT1, KCNK9, KCNK5, ESR1, HEATR5A, PPP2R2D, SREK1IP1, PRKD3, GIP, PCNX1, TENT5A, TRIM13, INO80, LMNB1, ARAP2, FARP2, FBXL17, ILRUN, OAS3, ZNG1A, FGD6, DNAH17, SUGCT, NOTCH1, TRIOBP, NACA, VTN, CREB1, MAST2, ATAD2B, CMIP, ANKRD6, TMEM43, UMOD, BBS2, ASXL3, SEMA3C, CMSS1, ACTR3B, FBXL19, CYP17A1, PTK7, SIK1, ARL4C, NCR3LG1, PXMP4, ARHGAP27, BMP5, RBM33, HOPX, SLC22A7, FAM193A, TUB, BNIP1, EXO1, VGLL4, SPC25, KANK1, WDR86, YAP1, RAD52, CACNA1H, ZNF638, PIK3CG, CSMD1, SKI, TRAPPC9, AGBL4, RORA, EXOC6B, SFI1, FADS2, ZFAND2A, AFAP1, FOXN3, EPC1, ZNF438, CFAP69, GRM5, CNNM2, SCN10A, NR1H3, SMURF2, ADAMTS3, ATAD5, MRC2, TGFB2, DPF3, ERLEC1, FAM162A, PDE3B, KCNB1, MYPN, TMEM161B, DDHD2, PRKAG2, TOX3, NIN, MCF2L, TLE3, OPLAH, SMG6, WNT9A, NSG2, BMPR1B, GATA5, TBC1D19, ITGAL, MAP4, NT5C2, PURG, C11orf24, SMCR8, BCL7A, AP4S1, GRK1, CXXC5, TTN, SNRNP70, CAVIN1, RERG, TBC1D32, SLC25A37, SMAD7, NKD1, CDK11B, NRIP1, STAU2, LMAN1L, CFAP161, PTPRD, COL15A1, SLC14A2, CLTC, FOLH1, NFIC, GLYAT, WAC, MYO9B, HMGA2, OBSL1, EBF2, DLC1, CTBP2, ACVR1C, GYPC, ARPC5L, SLX4IP, GHR, PYY, SPPL2B, FHOD3, FRK, UBE2E3, MKX, PRKCA, DUSP1, GNG11, ATXN1, ARHGAP42, TMEM100, SLC13A1, GUCY2D, PRR20A, C1QTNF8, DNAH7, CADM2, MYH11, WIPF1, OPRL1, SYNPO2, FRS2, XPNPEP3, PRDM1, FARP1, KCNK3, ADAMTS9, TEX14, ERBB3, NGF, IKZF4, ZNF227, ZNF827, BICC1, PLXNB2, FBXO32, GRB10, IER5L, SLC17A2, SP1, MTF1, GNG7, MRC1, ATG7, GRIFIN, NEXN, FOXO3, ANGPT2, DRC3, HEATR5B, ATXN7, PRAG1, KPNA1, SPG7, MBD5, HMGA1, SLC17A3, CYP11B2, PSMD5, FAM168A, OBI1, SNX31, UGT2A1, GNAS, PDP1, HIVEP3, SLC4A7, MTHFR, WNT9B, LCTL, AOC1, PRDM11, SNX16, KLF5, AUTS2, ZBTB44, OSR1, KDM1A, ELMOD3, SKAP1, NME9, SH3D19, ING1, ISX, CYBRD1, ZDHHC5, SH3TC2, TMEM14C, ZSWIM9, MRPS31, RTN4, YEATS2, SENP7, NEU2, STAT5B, BCL6, CYP27A1, RHBDD1, METTL15, FEZF2, PRMT5, BMP7, EPOR, TRANK1, UNCX, AKR1A1, PREX2, WDR7, CCND1, KCNJ11, IL6, WHRN, ARMS2, DCAF4, PTK2, PKD2L1, NBAS, STK39, INPP4B, RAI1, GFPT1, SIL1, BANF2, GALNT14, RPL22, SH2B3, CRB1, CDC42BPA, ABHD8, TRIP10, MORF4L1, FYN, HFE, COL6A1, SUPT6H, APOE, GPN1, CREB3L2, UTP25, MEIS1, CAMTA1, LCORL, IVD, PPIG, BMAL1, MME, RPL37A, ACVR2A, BCL2, TP53, TMEM144, LPP, TXN, CHD3, UBE2E2, ABHD17C, ZFAT, EHD4, ANKRD11, TASOR2, GIMAP4, BABAM2, SF3A3, MSI2, ZBTB10, HOXB4, ARID5B, ARID3C, SLC39A12, OSGIN2, LINC02210-CRHR1, PIF1, ELL, ETV6, DDX5, ZSWIM2, UNC13B, GTF2B, PCDHA4, MYL2, TCF21, CRIM1, HTRA1, HIF3A, MXD3, PRPF40A, BMP2, TLE1, HDAC5, KLB, HSPB7, SNX19, SVEP1, PFKM, LEF1, DELE1, SBF2, DENND2B, NOX4, SCAF11, NAV2, LIG3, MEF2A, MYLK2, TRMT11, ZFP36L1, C22orf31, ADM, MXRA7, ABCC8, BIRC6, RHBDL3, GCK, CCN1, LIMD1, MARK4, CCDC170, PIEZO2, PHB1, STK36, SULT1C3, SPATA7, TRPM7, SPTSSB, SHE, CYP2C19, PAPPA2, DNAJB4, CACNA1D, PHC3, TMCC3, PNKD, DLK1, GPR75-ASB3, ABLIM2, PPL, ADRB1, RNF122, TBL1XR1, NFIA, LTBP4, UBE2I, ACTRT3, DIP2A, CRPPA, JAZF1, PLXNC1, NUP210L, CHCHD7, LNPEP, ZFP1, ZEB2, FZD2, BNC2, GABRB1, ATP1B3, KDF1, ADCY1, NPPA, DDAH1, TRPC4, MRAP, CAV2, GNGT1, TOP2A, ZNF777, DCDC1, SWAP70, FOXC1, VAV2, MESD, HSD17B12, PCDHAC1, SLIT3, STEAP2, ARHGEF26, AKIP1, IPO11, PRKAG1, GABRA2, LETM2, SDCCAG8, GMDS, PRR16, IRF6, SLC20A2, HIBADH, NCOA7, HDAC4, CHID1, CACNA2D2, DNAL1, PPARD, PROK2, LHFPL2, UQCR10, ZBED4, THSD4, ZNF250, MLLT3, MPPED2, CAPRIN1, SYNE1, TRIM33, CIB4, SLC4A1AP

Column: media-2.xlsx-ST4-Unnamed_3; media-2.xlsx-ST8-Unnamed_3; media-2.xlsx-ST9-Unnamed_3; media-2.xlsx-ST10-Unnamed_3
Genes (25): SDK1, ZNF521, ALG10B, PAM, MROH7, VRK2, ST6GAL2, EFNA5, ZNF682, WWOX, ALCAM, PAK5, WBP1L, AHCYL1, KRTAP13-2, ZNF385D, HTR1F, ATP8A2, JMJD1C, TSLIG3A, BRINP3, KCNJ3, YWHAB, PRMT6, CRBN

Column: media-2.xlsx-ST6-Unnamed_3
Genes (24): EFNA5, ZNF385D, ZNF682, YWHAB, BRINP3, KRTAP13-2, KCNJ3, WWOX, WBP1L, PAK5, ATP8A2, SDK1, VRK2, HTR1F, ST6GAL2, PAM, ALG10B, JMJD1C, AHCYL1, ZNF521, TSLIG3A, CRBN, ALCAM, MROH7

Column: media-2.xlsx-ST7-Unnamed_3
Genes (23): ZNF521, PAK5, ALCAM, VRK2, ATP8A2, YWHAB, EFNA5, TSLIG3A, ALG10B, HTR1F, ST6GAL2, SDK1, WWOX, BRINP3, PAM, ZNF385D, KRTAP13-2, CRBN, AHCYL1, ZNF682, WBP1L, KCNJ3, JMJD1C

Column: media-2.xlsx-ST7-Unnamed_5
Genes (24): JMJD1C, ALCAM, YWHAB, ATP8A2, CRBN, TTC4, ZNF521, KRTAP13-2, HTR1F, TSLIG3A, ZNF385D, KCNJ3, CYP17A1, SLA, ZNF682, BRINP3, PAK5, WWOX, AHCYL1, SDK1, ST6GAL2, EFNA5, VRK2, PRMT6

Column: media-2.xlsx-ST7-Unnamed_6
Genes (19): ZNF385D, TSLIG3A, VRK2, ATP5MK, ATP8A2, CGGBP1, WWOX, TG, KRTAP27-1, PAK5, KCNK15, ZNF682, CRBN, BRINP3, SDK1, ST6GAL2, ZNF521, PRMT6, STRIP1

Column: media-2.xlsx-ST7-Unnamed_8
Genes (10): ZNF682, ZNF521, AHCYL1, WBP1L, SDK1, PAK5, MROH7, ST6GAL2, VRK2, ZNF385D

Column: media-2.xlsx-ST7-Unnamed_9
Genes (19): ALG10B, ZNF682, ALCAM, EFNA5, AHCYL1, TSLIG3A, VRK2, WWOX, PAK5, ZNF385D, ZNF521, KCNJ3, KRTAP13-2, SDK1, CTNNA3, WBP1L, CRBN, ATP8A2, HTR1F

Column: media-2.xlsx-ST7-Unnamed_12
Genes (26): EFNA5, CTNNA3, MROH7, PAK5, VRK2, SDK1, KRTAP13-2, AHCYL1, PRMT6, WWOX, ZNF521, HTR1F, TSLIG3A, ALCAM, ATP8A2, ZNF682, YWHAB, WBP1L, ZNF385D, TG, CRBN, BRINP3, ALG10B, PAM, ST6GAL2, KCNJ3

Column: media-2.xlsx-ST14-Supplementary_Table_14_Open_Target_Genetics_Gene-Query_Results_for_Top_Loci
Genes (21): PRMT6, EFNA5, ATP8A2, ZNF385D, PAM, PAK5, WBP1L, WWOX, MROH7, SDK1, SLA, BRINP3, VRK2, KCNJ3, ST6GAL2, ZNF521, TG, ALCAM, JMJD1C, ALG10B, HTR1F

Column: media-2.xlsx-ST15-Supplementary_Table_15_UKBiobank_TOP-Med_Imputed_PheWeb_PheWeb_Query_Genetic_Associations_for_Each_Gene
Genes (12): WWOX, ALCAM, SDK1, JMJD1C, TSLIG3A, TG, PAM, ZNF385D, WBP1L, YWHAB, SLA, CRBN

Column: media-2.xlsx-ST16-Supplementary_Table_16_Online_Mendelian_Inheritance_in_Man_OMIM_Data_for_Each_Gene
Genes (6): CRBN, WWOX, ALG10B, TSLIG3A, TG, ATP8A2

Column: media-2.xlsx-ST17-Supplementary_Table_17_Phenotype-Genotype_Integrator_PheGenI_Genetic_Associations_for_Each_Gene
Genes (16): ALCAM, PRMT6, CRBN, SDK1, VRK2, TG, ZNF521, SLA, BRINP3, ALG10B, PAK5, ZNF385D, ATP8A2, KCNJ3, WWOX, EFNA5

Column: media-2.xlsx-ST20-Unnamed_3
Genes (20): ZNF682, ALG10B, VRK2, WWOX, SDK1, PRMT6, BRINP3, ST6GAL2, WBP1L, TG, YWHAB, SLA, CRBN, ZNF521, ALCAM, HTR1F, JMJD1C, PAK5, TSLIG3A, KCNJ3

Column: media-2.xlsx-ST20-Unnamed_4
Genes (19): HTR1F, ST6GAL2, VRK2, YWHAB, ZNF682, WBP1L, SLA, JMJD1C, BRINP3, WWOX, KCNJ3, PRMT6, TSLIG3A, ZNF521, TG, CRBN, PAK5, ALG10B, SDK1

Column: media-2.xlsx-ST21-Unnamed_3
Genes (5): ALG10B, WBP1L, VRK2, YWHAB, TSLIG3A

Column: media-2.xlsx-ST22-Unnamed_4
Genes (19): WWOX, ZNF521, MROH7, BRINP3, SDK1, ATP8A2, ZNF682, ALCAM, JMJD1C, KRTAP13-2, HTR1F, PRMT6, CRBN, ZNF385D, EFNA5, PAM, KCNJ3, PAK5, AHCYL1
